Gene lists read by software from the paper's tables and supplementary files (Rummagene). Names were converted to human gene symbols, whatever the organism studied; row order is not kept.

Genes (16): ATR BAP1 BRCA2 FANCA FH KMT2D MET NOTCH3 NOTCH4 PBRM1 POLQ SETD2 TP53 TSC1 TSC2 VHL
Column: 12894_2020_687_MOESM1_ESM.docx-0-pRCC_n_5
Caption: The FIRST-panel results revealed that PBRM**1**  Additional file 1: Supplementary Table 1. Comparison of SNUH pan-cancer panel result with TCGA database of papillary RCC and chromophobe RCC

Paper: PMC7433120
